Paper: PMC8866949
Source: Rummagene, which extracts columns of genes from supplementary tables. Genes are given as human symbols even where the study used another organism, and not in the table's order.

Column: Table2.XLSX-Sheet1-Table_S2_Pyroptosis-related_genes_retrieved_in_study
Caption: Click here for additional data file
Genes (51): AIM2, BAK1, BAX, CASP1, CASP3, CASP4, CASP5, CASP6, CASP8, CASP9, CHMP2A, CHMP2B, CHMP3, CHMP4A, CHMP4B, CHMP4C, CHMP6, CHMP7, CYCS, ELANE, GPX4, GSDMA, GSDMB, GSDMC, GSDMD, GSDME, GZMB, HMGB1, IL18, IL1A, IL1B, IL6, IRF1, IRF2, NLRC4, NLRP1, NLRP2, NLRP3, NLRP6, NLRP7, NOD1, NOD2, PJVK, PLCG1, PRKACA, PYCARD, SCAF11, TIRAP, TNF, TP53, TP63
